Source: Rummagene, which extracts columns of genes from supplementary tables. Genes are given as human symbols even where the study used another organism, and not in the table's order.

Genes (7): ABCB11 ACTA2 AHSG ALB CPS1 CYP3A4 HNF4A
Column: 42003_2024_6514_MOESM4_ESM.xlsx-Fig_3d_Gene_expression-gene

Genes (7): G6PC1 GYS2 IDE INSR PCK1 PYGL SLC2A2
Column: 42003_2024_6514_MOESM4_ESM.xlsx-Fig5a_S5a_Gene_expression-gene

Genes (16): ACACA ACACB ACADM ACOX1 APOB CPT1A DGAT1 FASN HADHA HMGCS1 MLXIPL MTTP PLIN2 SCD SREBF1 SREBF2
Column: 42003_2024_6514_MOESM4_ESM.xlsx-Fig_5c_S5c_Gene_expression-gene

Paper: PMC11258270
